Paper: PMC9282825
Source: Rummagene, which extracts columns of genes from supplementary tables. Genes are given as human symbols even where the study used another organism, and not in the table's order.

Column: Table_3.DOCX-0-Genename
Caption: 190 DEGs in the transcription microarray, of which 57 were upregulated and 133 downregulated (**Supplementary Table 3**)  Differentially expressed genes with p-value in GSE113239 dataset  Click here for additional data file
Genes (173): ABTB3, ACAT1, ADGRE1, AFAP1L1, AGAP1, ANGPTL4, ANKRD12, APPL1, ARHGAP5, ARHGEF4, AZGP1, BHLHE41, BMP6, BRINP1, BTG2, CADM1, CARD8, CCDC136, CCDC141, CCL26, CCL28, CD7, CEBPA, CHP2, CLDN1, CLIC5, CNIH3, CREBBP, CXCL14, CYB561A3, DCLK1, DDAH1, DLG4, DLK2, DLL3, DNAJC6, DNER, DPYSL4, DUSP8, ELOVL4, ENHO, FAM228A, FAM228B, FGF11, FGG, FLRT3, FLT1, FSHR, FYCO1, GABBR2, GABRA5, GMFG, GNA13, GPR155, GPR160, GPR180, GTSE1, HACE1, HAMP, HGD, HHIP, HIPK2, HMGA2, HPS3, HSPB6, ITGAL, ITGB8, JAKMIP1, KANSL1, KCNJ6, KCTD12, KLK15, LRRC27, LST1, LTB, LYPD6, MCEMP1, MDGA1, MEIS1, MINDY4, MISP3, MLPH, MN1, MT3, MUC20, MYOC, MYOG, NAGS, NAV3, NCF1, NCS1, NKAIN2, NTRK2, OSBPL8, PAQR5, PATL2, PCDH7, PCDHGA10, PCK1, PI16, PID1, PLIN1, PODXL2, PON1, PPHLN1, PRDM1, PRKACB, PRRX1, PSCA, PTAR1, PTCH2, PTER, PTGDS, PTGS2, PTPN3, PTPRT, PXDN, RAB25, RAB38, RAB42, RAPGEF2, RBAK, RCHY1, RDH13, RET, RHD, RIC1, RIC3, RNASEH2C, RSPH1, RUNDC3B, RUNX1, SCGN, SHROOM1, SLC66A1, SNAP25, SNRPA, SNX16, SNX32, SOX8, SP4, SPDEF, SPON2, SPRED1, SSPN, STC1, STXBP6, SYT6, TAC3, TAP2, TCF20, TFR2, THBD, THPO, THRB, TRIM13, TRIM17, TRPM3, TTC33, U2SURP, UACA, UBTF, VASN, VSIG10, XKR6, ZCWPW1, ZFP57, ZMAT4, ZNF280A, ZNF540, ZNF554, ZNF610, ZNF711

Column: Table_2.DOCX-0-CpG_hypermethylated
Caption: CpG sites (Supplementary Table 1), whereas the hypermethylated sites were representative of 78 genes (**Supplementary Table 2**)  Genes with hypermethylated CpG sites  Click here for additional data file
Genes (64): ACTA1, ACTRT3, AGT, AJAP1, ARHGAP6, ATP1A4, ATP6V1B1, BCAN, BCOR, CAMTA1, CDA, CNKSR2, CNRIP1, COG2, CYP26B1, DARS1, DGKK, DMBX1, DMD, EGFL6, EPHA5, FABP3, FEZF2, FLNA, GAL3ST2, GFI1, GLUL, HOXD1, KALRN, KCND1, KCNG3, KRABD4, LBX2, LGALS8, MAGEE1, MOBP, MSX1, OPHN1, PAX7, PDE6B, PMF1, PROM1, RAB40A, RBMS1, RNF220, RPS6KA6, SELENOK, SEMA5B, SEPTIN6, SFRP2, SORBS2, SORCS2, SOX2, SPRR2B, STK32B, TAF1B, TBX15, TIMM8A, TNFRSF18, TP73, TTC22, UBAP2L, USP51, WNT5A

Column: Table_1.DOCX-0-CpG_hypomethylated
Caption: CpG sites were hypermethylated. A total of 71 genes matched with hypomethylated CpG sites (**Supplementary Table 1**)  Genes with hypomethylated CpG sites  Click here for additional data file
Genes (57): ALPG, AMOT, CASZ1, CCDC150, CITED1, CLCNKA, CR1L, CTNNA2, FAM50A, FBLN7, FGF13, GABRB1, GPATCH3, HDAC4, HK2, HOXD3, HOXD9, HSD17B7, KLF11, KLHL13, LAMP3, LMCD1, LRRTM4, LYPD6, MAGED1, MAGT1, MAP7D3, MECP2, MGAT5, MOB3C, MORF4L2, MRPL19, MTARC1, NCAPH, NME6, NR1I2, PADI2, PAX8, PIN4, PRPS1, RAB9B, SAT1, SEPTIN6, SHROOM2, SHROOM4, SLC30A2, SMS, STARD7, TMEM164, TNS1, TSPAN6, TSPYL2, UBQLN2, UQCRC1, ZFYVE28, ZMYM3, ZNF75D

Column: fpubh-10-924539.nxml--Unnamed_2
Caption: transcription profiles that matched the feature pathway of the methylation profiles are listed in **Table 3**  Overlapping KEGG pathways and pathway-associated genes derived from the GSE113239 (geneID.G11 and SYMBOL.G11) and GSE144664 datasets (geneID.G14 and SYMBOL.G14)ATP1A4TNFRSF18GLUL/GABRB1CTNNA2GABRB1HSD17B7ACSL1/FABP3GABRB1/NDUFB11ATP6V1B1PAX7/PROM1/PAX8
Genes (6): ATP1A4, ATP6V1B1, CTNNA2, GABRB1, HSD17B7, TNFRSF18
